Paper: PMC11891928
Source: Rummagene, which extracts columns of genes from supplementary tables. Genes are given as human symbols even where the study used another organism, and not in the table's order.

Column: CL2-21-e70024-s004.docx-4-
Genes (19): FAU HTR1E PSMD1 RPS13 RPS15 RPS16 RPS17 RPS18 RPS19 RPS20 RPS21 RPS23 RPS24 RPS25 RPS26 RPS27 RPS28 RPS29 RPS5
